Paper: PMC11309652
Source: Rummagene, which extracts columns of genes from supplementary tables. Genes are given as human symbols even where the study used another organism, and not in the table's order.

Column: medi-102-e33083.nxml-Table_1-Antibody
Genes (7): TNFRSF8, PWWP3A, BCL6, CD68, CD5, MME, FCER2
